Gene lists read by software from the paper's tables and supplementary files (Rummagene). Names were converted to human gene symbols, whatever the organism studied; row order is not kept.

Genes (9): EDA2R GDF15 GFAP KRT1 KRT5 MGMT PRSS1 PRSS2 TAGLN
Column: fonc-14-1348105.nxml-Table_3-Lowest_Survival_Subgroup_n_24

Genes (10): BOC CBR3 CPB1 CTRB2 FAS GDF15 KRT1 KRT5 PRSS1 SFN
Column: fonc-14-1348105.nxml-Table_3-Unnamed_3

Genes (10): ACP7 GDF15 GUCA1B HMX2 KRT1 KRT5 PRSS27 RAB26 SERPIND1 SFN
Column: fonc-14-1348105.nxml-Table_3-Unnamed_6

Paper: PMC10968889
